Paper: PMC13677890
Gene lists read by software from the paper's tables and supplementary files (Rummagene). Names were converted to human gene symbols, whatever the organism studied; row order is not kept.

Column: Supplementaryfile2.xlsx-Table_S5_DEG_KEGG-Unnamed_1
Genes (861): ABCA4, ABCD1, ABRA, ACE, ACKR5, ACSS1, ACTN2, ADAMTS12, ADAMTS18, ADAMTS20, ADAMTS3, ADAMTS8, ADCY2, ADCY5, ADD2, ADIPOQ, ADORA1, ADRB2, ADTRP, AFF2, AGL, AHSP, AIFM3, AKAP6, AKR1B1, AKR1B10, ALAS2, ALCAM, ALDH16A1, ALDH1A1, ALDH2, ALDOA, ALOX5AP, ALPK2, ALPK3, AMIGO1, AMPD3, ANGPTL1, ANGPTL5, ANK1, ANKRD22, ANLN, ANO5, APOD, APOLD1, AQP3, AQP8, ARG2, ARHGAP15, ARHGAP19, ARHGAP42, ART4, ART5, ARX, ASB10, ASB11, ASB18, ASB4, ASB5, ASPA, ATAD5, ATF3, ATP10D, ATP1A2, ATP2A2, ATP2B3, ATP6V0D2, ATP6V1A, ATP7A, ATP8B4, AURKA, AURKB, AVPI1, B4GALNT1, BAG3, BAIAP2L1, BATF, BCHE, BCL11A, BCL2L15, BCL7B, BEST3, BICD1, BIN1, BIRC3, BLVRA, BMAL2, BMPER, BMPR1B, BMX, BPI, BRCA2, BRINP1, BST1, BTBD6, BTG2, BTK, BUB1, C11orf52, C11orf87, C11orf96, C19orf12, C19orf47, C2orf81, C4BPA, C4orf54, C7orf57, CA3, CACNA1B, CACNA2D1, CACNB1, CACNG4, CACNG6, CAMK2A, CAMP, CAND2, CAPN3, CAPSL, CARD11, CARD6, CARNMT1, CASP6, CASQ2, CASZ1, CATSPER4, CAV3, CAVIN4, CBS, CBX7, CCDC136, CCDC18, CCDC63, CCNB2, CCNE2, CCR1, CD109, CD163, CD19, CD2, CD226, CD320, CD53, CD79B, CD96, CDC6, CDH13, CDH8, CDK1, CDK6, CEBPB, CEBPE, CECR2, CENPE, CENPK, CEP55, CERS6, CFAP20DC, CFAP52, CFAP92, CFB, CFL2, CHAC2, CHDH, CHIC1, CHL1, CHRD, CHRNA1, CHRNB1, CHRND, CIART, CIDEA, CIDEC, CILP, CIP2A, CIPC, CIROP, CKAP2L, CKMT2, CLCN5, CLEC12B, CLIC5, CLIP4, CLSPN, CLTCL1, CMBL, CNTN2, CNTNAP2, COL2A1, COL4A3, COL6A6, COL9A2, COLQ, COQ10A, COQ8A, CORO2A, CORO6, COX10, COX14, COX5A, CPLX2, CPT1B, CR2, CRACD, CRACR2A, CREBRF, CRELD1, CRISP2, CRISP3, CRNN, CRTAM, CRY2, CRYAB, CSF2RB, CSRNP1, CTNNA3, CTSE, CTSK, CTTNBP2, CUEDC1, CXCL11, CXCR1, CXCR5, CYB5R1, CYBB, CYP11A1, CYP4B1, DACH2, DAPP1, DBNDD2, DCK, DCLK3, DCUN1D2, DDIT4, DDR1, DEPP1, DGKI, DHH, DIAPH3, DIPK2B, DLGAP5, DMGDH, DMRT2, DMRTA1, DNA2, DNAH6, DNAJA4, DNAJB4, DNAJB5, DNAL1, DNTT, DOCK5, DOCK8, DOK3, DOK5, DOK6, DPYSL5, DSCC1, DSG2, DTNA, DUOXA1, DUSP10, DUSP14, DUSP29, DYRK1B, E2F2, E2F7, E2F8, ECPAS, ECSIT, ECT2, EDA2R, EDIL3, EEPD1, EFEMP1, EFR3B, EGF, EGR1, EHD3, ELOVL2, EMB, EN1, ENPEP, EPB41, EPB42, EPX, ERBB3, ERCC2, ERCC6L, ERMAP, ESCO2, EVI2B, EXOC3L1, F5, F8, FABP3, FAM107B, FAM110A, FAM124A, FAR2, FBLN2, FBLN5, FBXL22, FBXO40, FBXO48, FBXW4, FCER1A, FCRL1, FCRL2, FCRL3, FCRL4, FECH, FEM1C, FGF10, FGF18, FGF6, FGFR4, FHIP1A, FHL1, FILIP1, FITM1, FJX1, FLNC, FLRT1, FLT3, FMO1, FMO2, FNDC5, FNDC7, FOS, FOSB, FOXJ1, FRAS1, FREM2, FRS2, FSD1L, FSD2, FUT4, FXR1, FYB1, FYCO1, FZD5, FZD9, GABRQ, GALNT18, GALNT5, GALNT6, GAPT, GASK1A, GASK1B, GATA1, GATM, GCG, GCNT4, GDAP1, GDF10, GEN1, GFI1B, GFOD1, GFPT2, GJA1, GJA3, GJD4, GLDN, GLI1, GLYAT, GOT1, GPC3, GPI, GPR141, GPR156, GPR174, GRB14, GRIN3A, GRIP2, GSN, GSTA5, GSTM2, GUCY1A2, GXYLT2, GYG1, GYS1, H2AC18, HAAO, HABP2, HACD1, HAPLN1, HBEGF, HCRT, HDAC11, HDC, HEXIM2, HGF, HK3, HLA-DOB, HLA-DPB1, HMGCS2, HOMER1, HOMER2, HOXC10, HOXD13, HR, HS2ST1, HS3ST5, HSD11B1, HSPA12B, HSPB1, HSPB2, HSPB7, HSPB8, IER3, IHH, IKZF3, IL13RA2, IL1B, IL1R2, INPP4B, IPO13, IRAG2, ITGA2, ITGA3, ITGA7, ITGAV, ITGB1BP2, ITGB4, ITGB6, ITIH4, ITK, ITLN1, ITLN2, ITPRIPL2, JCHAIN, JPH1, KATNAL2, KBTBD12, KCNC1, KCNG4, KCNK2, KCNN3, KCNQ4, KCNT2, KEL, KERA, KIF11, KIF18A, KIF1B, KIF1C, KIF20B, KLF15, KLF5, KLHL30, KLHL31, KLHL33, KLHL34, KLHL38, KLHL40, KNL1, KRT23, KRT80, KSR1, KY, LAMA2, LBP, LBX1, LCK, LCN2, LCP1, LEPR, LGALS12, LGI3, LIMS2, LIPG, LIPI, LMCD1, LPXN, LRMDA, LRRC2, LRRC20, LRRC30, LRRC39, LRRC4C, LRRC8B, LRRFIP1, LSMEM2, LTAP1, LTB, LTF, LUM, LURAP1L, LY75, MAD2L1, MAGIX, MAL2, MALL, MANBA, MAP3K20, MAP7D1, MAPK12, MAPKAPK2, MAPT, MC5R, MCOLN3, MCTP2, MCU, MDH2, ME3, MEDAG, MEOX1, MFAP5, MFSD2A, MGST1, MIEF2, MLIP, MLLT11, MMP8, MORC1, MPC1, MPO, MPP2, MRLN, MS4A2, MS4A3, MTLN, MTO1, MTTP, MTUS1, MYB, MYBPC1, MYF5, MYH11, MYH7B, MYL4, MYO18B, MYOC, MYOD1, MYOG, MYOM1, MYOM3, MYOZ2, NAAA, NCAPG, NCF4, NDC80, NDNF, NDRG2, NDUFA11, NDUFA3, NEFL, NEK2, NES, NEURL1, NEURL2, NEXN, NFE2, NFIL3, NFKBID, NIPAL1, NKG7, NLRP12, NLRP3, NME4, NPR3, NR1D1, NR4A1, NR4A3, NRAP, NRG1, NT5C1A, NUF2, NUSAP1, OLR1, OR51E1, OR51E2, ORAI1, OSTM1, P2RX5, P2RX6, P2RY13, P2RY6, PACSIN3, PADI2, PADI3, PALMD, PAPPA, PARPBP, PAX5, PCBP4, PCDH15, PCED1B, PCYT1B, PDE3B, PDLIM1, PDLIM5, PER1, PERM1, PFKM, PGAP1, PGLYRP1, PGM1, PGM5, PHOSPHO1, PI15, PIGR, PIK3CD, PIK3CG, PINK1, PIP5K1B, PITX2, PKHD1, PKHD1L1, PKIA, PKLR, PKNOX2, PLA2G7, PLAAT2, PLAAT5, PLCD4, PLEK, PLEK2, PLEKHA2, PLK4, PLPP7, PLS1, PNMT, PODXL2, POLR2M, POPDC1, POU2AF1, PPARA, PPFIA4, PPIL6, PPL, PPM1E, PPM1H, PPM1J, PPP2R2C, PPP2R3A, PPP3CB, PRG3, PRKAA2, PRKAB2, PRKAR2B, PRKCB, PROB1, PROM1, PROX1, PRR11, PRR16, PRR32, PRRG4, PRXL2A, PSD3, PTGES3L, PTP4A3, PTPN3, PTPRC, PTPRO, PTPRQ, PTX3, PTX4, PXDNL, PXN, PYGL, QRFPR, RAB27A, RAB27B, RAB37, RAB44, RACGAP1, RAPSN, RASD1, RASIP1, RASSF2, RASSF5, RBBP8, RBM20, RBM24, RETN, RGS18, RGS9, RHAG, RHOH, RILP, RILPL1, RPL3L, RPS6KA2, RRAGD, RTN4, RXRG, S100A1, S100A12, S100A8, S100A9, SAMD4A, SAXO4, SCARA5, SCIN, SCN1B, SCN2A, SCN4A, SCNM1, SCNN1B, SELL, SEMA3F, SEMA6C, SERINC2, SERPINA1, SERPINE1, SETD3, SFTPD, SGCA, SGK1, SGMS2, SGO1, SH2B2, SH2D4A, SH3TC2, SIPA1L2, SKA1, SLA, SLAMF7, SLC15A1, SLC16A6, SLC1A3, SLC1A6, SLC25A33, SLC25A48, SLC26A2, SLC26A7, SLC29A2, SLC30A1, SLC30A7, SLC31A1, SLC35A5, SLC36A3, SLC37A1, SLC41A2, SLC4A1, SLC66A2, SLC6A9, SLC9A7, SLC9B2, SLCO4C1, SLCO5A1, SLFN14, SLITRK4, SMC2, SMC4, SNCA, SNTA1, SNX20, SNX7, SOAT1, SORCS1, SPINK13, SPTA1, SRGN, SRL, SSH2, SSTR2, ST18, STAC3, STARD3, STBD1, STIL, STK4, STON2, STXBP2, STYXL2, SVIL, SYK, SYNC, SYNPO, SYNPO2, SYNPO2L, SYPL2, SYT12, SYT13, TAFA3, TAGAP, TAS2R4, TBCEL, TBXAS1, TCEAL7, TCN1, TDRD1, TDRD12, TEAD1, TFEB, TGFBR1, THEMIS, TIAM1, TIMD4, TLCD4, TMCC2, TMEM156, TMEM182, TMEM266, TMEM38A, TMEM52, TMEM88, TMOD4, TNFRSF12A, TNFRSF17, TNMD, TNN, TNNC1, TNS1, TOB1, TOP2A, TOX, TPI1, TPM1, TRAF3IP3, TRDN, TREML2, TRIB1, TRIM10, TRIM58, TRIM63, TRIM72, TRIQK, TSPAN33, TSPO2, TTC9, TTLL7, TUBA8, TUBB1, TXLNB, TZMP1, UBASH3A, UBTD1, UHMK1, UNG, USP13, USP2, VAPB, VAV3, VCAM1, VGLL2, VIL1, VTCN1, VWA7, VWF, WDHD1, WIPF3, WNK3, WNT2, WSB2, XIRP1, XPNPEP2, XPR1, YBX3, YPEL4, ZDHHC2, ZFP36, ZNF106, ZNF385B, ZNF853, ZNRF1, ZSWIM5, ZWILCH

Column: Supplementaryfile2.xlsx-Table_S6_Integration-Table_S6_Transcriptome-metabolome_integration_results
Genes (97): ABCA4, ACSS1, ADAMTS3, ADD2, AHSP, ALAS2, ALPK3, ANGPTL5, AQP3, ARHGAP42, ATF3, ATP1A2, BTG2, C11orf52, C4BPA, CAND2, CARD6, CCNE2, CD163, CD79B, CFAP92, CILP, COL4A3, COQ10A, CPT1B, CYB5R1, DNAJB5, DSCC1, EHD3, EN1, EPB42, EPX, FCER1A, FGF18, FSD2, GJA1, GJD4, GPR141, GRIN3A, GSTA5, GYS1, HBEGF, HLA-DOB, HOMER2, HR, HSPB2, HSPB8, ITLN1, JCHAIN, KCNQ4, LRRC20, LTB, MAPK12, MAPT, ME3, MS4A3, MYO18B, MYOD1, NDUFA3, NR4A1, P2RX5, PACSIN3, PGM5, PIGR, PLCD4, PPM1H, PRG3, PROB1, PROX1, PSD3, PTX4, PXDNL, PYGL, RBM20, RHAG, S100A1, S100A12, SAXO4, SCNN1B, SELL, SERPINE1, SGCA, SLC26A7, SLC4A1, SLFN14, SNCA, SPTA1, STYXL2, TIMD4, TMCC2, TMEM38A, TMEM52, TNN, TRIM10, TTLL7, YPEL4, ZNRF1
